Paper: PMC8670072
Source: Rummagene, which extracts columns of genes from supplementary tables. Genes are given as human symbols even where the study used another organism, and not in the table's order.

Column: 12711_2021_689_MOESM5_ESM.xls-Additional_file_9_Table_S4-Table_S4_The_list_of_differentially_expressed_genes_identified_in_cartilage_between_different_QTL_genotypes_Qq_vs_qq
Caption: and GA genotype groups (n = 4 per group) at the GWAS tag SNP rs8096**5**  Additional file 5. Table S4. List of differentially expressed genes identified in cartilage between different QTL genotypes (Qq vs. qq)
Genes (482): AARD ABL1 ACADM ACLY ACSL3 ADAMTS4 ADAMTSL4 ADAR AHCTF1 ALDH1A2 ALOX12B AMBN AMMECR1 AMPD3 AMPH ANKRD33B ANKRD61 AP1B1 AP2B1 AP3S2 APBB2 ARCN1 ARHGAP9 ASB1 ASB8 ATF2 ATOH8 ATXN7L1 AUP1 AVP AXIN1 B3GALNT2 BACE1 BATF2 BCAR3 BCL6 BDH1 BHLHE41 BMAL1 BMP2 BMPER BPNT1 BST1 BST2 BTBD10 BTBD3 C14orf119 C2CD3 C3 C3orf62 C7orf57 CA10 CALHM6 CAMK1G CAMK2D CASC3 CASP1 CASP10 CATSPER3 CAVIN1 CCDC102A CCDC120 CCDC66 CCL5 CCL8 CCN1 CCN4 CCRL2 CCSER2 CD180 CD2 CD27 CD4 CD70 CDC14A CDC42SE2 CDC50A CDH5 CDKN1C CENPE CEP20 CHKA CHMP2A CHRNE CIAO3 CIITA CIMIP4 CKB CLASRP CLCA1 CLCC1 CLCN4 CLDN7 CLK4 CNN1 COL12A1 COL8A1 COMT COPS4 CPNE3 CPSF6 CPVL CRCP CRY2 CRYBB3 CSDC2 CTBP2 CTNNBL1 CTSS CUL2 CUX2 CXCR6 CXorf38 DBP DCAF16 DDB2 DDX59 DDX60 DGKG DICER1 DIPK1B DNAI2 DNAJB5 DNAJC7 DNTT DTX4 DYRK4 EARS2 EFNA5 EFR3A EGFL6 EGFL8 EHD1 EIF3H ELF2 ELN ENTPD3 ENTR1 ERCC2 ETV1 ETV7 EVA1C EXOC3L4 EXOSC2 F3 FAM120A FAM229B FARP1 FARSA FASLG FBLN5 FBXO38 FBXO39 FCRL3 FERMT3 FHIT FKBP4 FKBP5 FLNA FLT4 FNDC5 FOXD2 FOXE1 FOXJ3 FOXL1 FSTL3 FYCO1 GADD45G GADL1 GALNT2 GDPD2 GFM1 GIT2 GLDC GLIPR1 GLYR1 GNAT1 GNLY GPAT4 GPBAR1 GPER1 GPR62 GPR85 GPRC5B GRIK3 GRPR GTF2A1L HACD4 HAND2 HELZ HES6 HIPK2 HIPK3 HIPK4 HOXB4 HPS4 HPS5 HSD11B1 HSH2D HSPA8 HTR2A HTRA3 ID4 IFI30 IGSF10 IL21R IL27RA IL6R IMMP2L INPP4A INPP5B IRX4 ITPR1 JAK3 KCNA3 KCNIP4 KCNJ5 KCNMB1 KDM4B KHDRBS1 KIF19 KLHDC4 KLHL17 LBP LEPR LGALS13 LHX8 LIMCH1 LMBRD2 LMOD1 LOXL1 LRIT3 LTN1 LY86 LYPD4 MAFF MAP2K2 MAPK14 MAPRE2 MARCHF5 MEF2C METAP1D MFAP4 MICAL3 MINPP1 MKX MMP11 MMP14 MMP17 MMP19 MMP28 MNDA MPI MPP3 MRPL11 MRPL42 MSL3 MTHFD1L MTRF1 MTSS2 MYBPH MYC MYG1 MYH11 MYOCD NAA10 NALCN NAV2 NCOA3 NEDD9 NEO1 NFAT5 NFATC1 NFATC2 NFATC4 NFRKB NID1 NIPA2 NIPAL1 NKX3-1 NPEPL1 NR4A1 NRIP3 NRP2 NTRK2 OAS1 OAS2 ODAD4 OLFM2 OR2I1 OSBPL7 OSGIN2 OTOG OTUD3 OTUD7A OXR1 PAFAH1B1 PARP11 PARP14 PDCD1LG2 PDE6D PDXP PDYN PDZRN4 PGBD5 PGM2L1 PHOX2A PHRF1 PIAS3 PIGB PIP4K2C PJA2 PKD2 PKNOX1 PLA2G6 PLAU PLCD3 PLEK PLEKHO1 PLXNA2 POLD1 POLN POLR2C POMT1 POSTN PPFIA4 PPHLN1 PPM1M PPP1R13B PRKCH PRKCSH PRMT7 PRSS33 PSMB10 PSMB8 PSMB9 PTAR1 PTGR1 PTK2B PTPRC RAB17 RAB7B RABEP1 RAD54B RALY RBM14 RBM23 RBPJ REEP5 REST RFTN2 RHOV RIT1 RLN3 RMDN3 RNF123 RNF144B RNF166 RNF41 RPL15 RPL38 RPRD1B RSPO3 SAMD9 SCFD1 SCX SEC16A SELL SEMA6B SEPTIN3 SERHL2 SERINC1 SERPINE1 SERPING1 SETD5 SETX SF3A1 SH3BP4 SHROOM1 SIGLEC1 SIKE1 SLAMF8 SLC15A3 SLC17A7 SLC25A36 SLC25A42 SLC27A1 SLC29A3 SLC2A12 SLC2A6 SLC30A6 SLC35A3 SLC43A2 SLC5A6 SLC6A17 SLC6A2 SLC6A9 SMC1A SMIM14 SNAP23 SOX10 SOX18 SPNS2 SRARP SRP72 SRRM4 SSTR2 ST6GAL2 STAT1 STAT5A STEAP4 STOX1 SUCLG2 SUN3 SYSRN SYTL4 SYTL5 TADA2A TAF4 TAF6 TAFA5 TDRD10 TEF TERT TESC TFAM TGFB2 TIMD4 TMED7 TMEM108 TMEM11 TMEM132C TMEM151B TMEM156 TMEM204 TMEM40 TMPRSS3 TNFSF13 TNFSF18 TNIP3 TNK1 TNS2 TP53I11 TP53INP2 TPMT TPO TRAF3IP2 TREX1 TRIM14 TRIM29 TRIM38 TRIM55 TROAP TSPAN5 UBD UBE3B UBE4B UNC93A UNC93B1 UNG USP53 VASP VCL VCP VEZF1 VMO1 VPS26A VPS8 VSTM2L VXN WARS1 XKR8 XPOT YLPM1 ZBTB32 ZBTB44 ZHX2 ZNF385B ZNF404 ZNF45 ZNF510 ZNF668
